Paper: PMC11994735
Source: Rummagene, which extracts columns of genes from supplementary tables. Genes are given as human symbols even where the study used another organism, and not in the table's order.

Column: Table3.xls-LASSO_RF_SVM-Unnamed_1
Genes (24): CREB5 CSTA MS4A6A PPP1R15A S100P TULP2 GAB2 EGR1 ANPEP IL1R2 CD300LF NAMPT IL1B HAL CLEC4D PLBD1 PLAUR LILRA2 HCAR3 CDA S100A12 APOBEC3A FCN1 THBD
